Paper: PMC7190939
Gene lists read by software from the paper's tables and supplementary files (Rummagene). Names were converted to human gene symbols, whatever the organism studied; row order is not kept.

Column: jci-130-132139-s080.xlsx-Table_S12-Unnamed_32
Caption: Supplemental Tables 1-16
Genes (649): ABCG2, ABHD11, ABHD12B, ABHD17B, ABI3BP, ACAP3, ACOT11, ACOT12, ACTC1, ADAMTS2, ADGRE3, ADGRG3, ADGRL4, ADH1A, ADM2, ADPRM, AKAP12, ALAS1, ALKBH3, ANKLE1, ANKRD1, ANKRD24, ANKRD6, ANKRD66, ANTXR2, AP1S3, APBA1, APBA3, APOLD1, ARFGAP3, ARHGAP21, ARHGAP29, ARHGAP42, ARHGEF4, ARSG, ASB13, ASB2, ASB7, ASF1B, ATF6B, ATG7, ATG9B, ATOX1, ATP1B1, ATP5IF1, ATP8A2, AZIN1, B2M, B3GALT2, BABAM1, BAD, BAG3, BAIAP2, BBS10, BCAT1, BCL6, BCL9L, BEND3, BHLHE41, BIN2, BMAL2, BMPR1A, BPNT1, BRD2, BRPF1, C15orf61, C22orf39, C4BPA, C7, C9orf85, CA5A, CABLES2, CACNA1B, CACNA1G, CACTIN, CALU, CAMK1G, CAPSL, CAPZB, CASP2, CASP5, CASQ1, CAST, CBX4, CCDC28B, CCDC34, CCNT1, CCR8, CDC50A, CDH11, CDK13, CDK16, CDK4, CDKN1A, CEBPA, CEMIP, CENPVL1, CERT1, CFD, CFHR1, CFP, CGB1, CHCHD6, CIDEA, CIPC, CKB, CLDN12, CLDND1, CLEC16A, CLP1, CMKLR2, CNDP1, CNN2, CNTLN, COL18A1, COQ2, COX6B1, COXFA4L2, CPN1, CREB1, CRH, CRP, CSAD, CSMD3, CSTA, CSTF3, CTBS, CTDSP2, CTNNAL1, CTNS, CTPS1, CTSB, CTTN, CXCL11, CXCR4, CYP24A1, CYP2J2, CYP51A1, DAB2, DCSTAMP, DDB2, DDR2, DDX47, DDX51, DERA, DERL3, DGKK, DHH, DHX32, DHX33, DHX35, DIO2, DKK3, DST, DUSP23, DYNC1I1, DYSF, EARS2, EEF1D, EFL1, EFNA4, EFR3B, EGLN3, EIF4B, EIF4E, EIF4E3, ELAVL1, ELOVL5, ELOVL6, EN2, ENC1, ENO1, ENTREP1, EPB41L2, EPHB6, EPOR, EPYC, ERCC8, EXOSC3, F2RL1, FAABTP, FADS3, FAM114A1, FAM167B, FAM180A, FBLN2, FBXL19, FBXO15, FBXO32, FBXO7, FGD3, FIP1L1, FKBP2, FNDC3B, FOS, FOXH1, FOXO1, FOXO4, FOXP1, FRMD4A, FTSJ3, FUNDC1, FUZ, G6PC1, GADD45G, GAS1, GATA1, GATA6, GATB, GATM, GBP6, GCNA, GCNT4, GFI1B, GGACT, GGT6, GLDC, GLMN, GLRA1, GLTPD2, GOLM1, GPM6B, GPNMB, GPR22, GPRC5C, GRHL1, GRIN3B, GRINA, GRM6, GRSF1, GSDME, GTF2A1L, GTF2H3, GTF2H5, GTF3C3, GTSF1, GUCY1A2, GXYLT1, H4C11, H6PD, HAAO, HAPLN3, HEBP2, HEG1, HIPK1, HLA-DRB1, HMBOX1, HMGCS1, HMOX1, HNF1B, HNRNPA1L2, HNRNPUL1, HSCB, HSD11B2, HSD17B14, HSD17B8, HSPG2, HYOU1, IFI30, IFT27, IGF2BP1, IGFBP1, IGFBP3, IL7R, ILDR1, INHBB, IPO11, IPO8, IQGAP2, IRF1, IRF2, JAG1, JPH2, JUP, KANK3, KAT14, KBTBD11, KDM5B, KDSR, KIAA1549, KIF13A, KIFAP3, KIFBP, KLF7, KLHL12, KLHL17, KLHL24, KLHL29, KYNU, L1CAM, L3MBTL3, LAMP1, LCAT, LCP1, LIMA1, LNX2, LOXL2, LPAR6, LRIG3, LRP1, LRRC8C, LRRC8D, LRRC8E, MANEA, MANEAL, MAP3K4, MAPK13, MAT2B, MATR3, MBOAT2, MCF2, MCOLN1, ME1, MEA1, MEGF9, METTL25, MFAP4, MGAT4A, MGST2, MIEF2, MPC2, MPRIP, MRPL47, MRPS10, MRPS18C, MRPS24, MRPS26, MRPS35, MRPS6, MS4A4A, MSANTD3-TMEFF1, MSL2, MSRB2, MTFP1, MTG2, MTHFD1, MTHFD2L, MTMR7, MTPN, MTR, MTTP, MXD1, MXI1, MYD88, MYH10, MYO1H, MYOM3, MYZAP, NAV1, NAXE, NDUFAB1, NDUFAF6, NDUFB2, NEDD4, NEDD9, NFE2L2, NHSL3, NIM1K, NINJ1, NKX6-3, NLRP6, NMB, NME1, NR1D1, NR1H4, NR1I2, NR2F6, NRP1, NTN1, NUAK1, NUDT19, NUDT2, NUMB, NUP205, ODR4, OGA, OGFRL1, OGT, ORMDL3, P4HA1, P4HB, PACSIN2, PAFAH1B1, PALM3, PAM16, PANK2, PAQR9, PARN, PAX6, PCDHGA2, PCDHGA8, PCGF5, PCSK2, PDC, PDE1C, PDGFB, PDPR, PDX1, PER1, PEX11G, PGAM2, PGBD4, PGGT1B, PHAF1, PHYHIPL, PIP5K1A, PKP4, PLA2G12A, PLEKHF2, PLEKHG3, PLEKHH1, PLEKHM3, PLSCR5, PLXNB2, PMM1, PNOC, POC1B, PORCN, PPARGC1A, PPM1A, PPM1H, PPP1R15B, PPP1R9B, PPP2R3B, PRAM1, PRCP, PRDM4, PREP, PRF1, PRKACB, PRKAG2, PROKR2, PRSS53, PSD, PSKH1, PSPH, PSTK, PTBP1, PTCH1, PTCHD3, PTP4A1, PTPRJ, PTPRO, PTPRU, PTPRZ1, PUF60, PVALB, PWP1, PYM1, PYROXD2, QDPR, RAB11FIP4, RAB19, RABGAP1L, RABGEF1, RABL6, RASGEF1B, RASGRF2, RASGRP3, RASSF10, RBM25, RBM41, RBM45, RBP5, RCSD1, RETREG1, RFTN2, RGR, RGS18, RIPK4, RIT1, RND1, RNF103, RNF169, RNF170, RNF223, RNF24, RNF25, RNGTT, RPN1, RSRC2, RUNDC1, RYR2, S1PR4, SACS, SAFB, SAMD1, SAMD4A, SBNO2, SCAMP2, SCD, SCG5, SCN8A, SCUBE2, SDC4, SDK2, SDR42E1, SEC23B, SELENOS, SEMA3A, SEMA3G, SEMA5B, SENP2, SERPINB9, SERPING1, SEZ6L, SF3A1, SF3A2, SF3B4, SFRP5, SFSWAP, SFXN3, SFXN4, SH3GL3, SHANK2, SIK2, SLC16A7, SLC19A1, SLC1A5, SLC22A14, SLC22A5, SLC25A27, SLC25A38, SLC26A2, SLC26A5, SLC2A10, SLC38A2, SLC38A3, SLC5A2, SLC7A6, SLC9A3, SMARCE1, SMC1A, SNAPC2, SNRNP70, SNRPB, SNRPF, SNX11, SNX6, SORCS2, SOSTDC1, SPATA22, SPATS2, SPICE1, SPOPL, SPR, SPRED3, SPRTN, SQLE, SRD5A2, SRR, SRRM1, SSBP3, STAG2, STAM, STK33, SUB1, SYCP2L, SYNE2, SYNJ2BP-COX16, SYT6, TAF15, TAFA2, TAPBP, TBL3, TBX2, TCERG1, TCF7L1, TEAD3, TEF, TEK, TENM2, TGIF1, THRAP3, TIMP2, TLCD1, TLR5, TMC1, TMEM106C, TMEM11, TMEM131L, TMEM184C, TMEM204, TMEM65, TMEM71, TMX3, TNNI1, TNNT2, TNNT3, TPD52L1, TRAF6, TRAK2, TRIM23, TRIM29, TRIM35, TRIP10, TRMT2A, TSC2, TSNARE1, TXNIP, TYW1B, UBALD1, UBTD1, UBXN6, UGT1A8, ULK1, URB1, USF2, USF3, USHBP1, USP31, UTP18, VAMP5, VASN, VIM, VIPAS39, VMO1, VPS13A, WDR33, WDR37, WDR45B, WDR6, WEE1, WIPI1, WNT11, XKR5, XPR1, YWHAG, ZBED4, ZBTB37, ZC3H12A, ZC3H13, ZC3HAV1, ZC3HC1, ZDHHC17, ZDHHC6, ZDHHC8, ZFAND5, ZFHX3, ZFP36, ZFYVE1, ZMAT4, ZNF143, ZNF148, ZNF277, ZNF385D, ZNF503, ZNF70, ZYG11A

Column: jci-130-132139-s080.xlsx-Table_S13-Unnamed_32
Caption: Supplemental Tables 1-16
Genes (577): AAMP, AARS1, ABCC5, ABCF1, ABCF2, ABCG2, ACAA1, ACAP2, ACAT1, ACIN1, ADH1A, ADH5, ADIPOR2, ADNP, ADRB2, AEN, AFTPH, AGFG1, AGT, AGXT, AGXT2, AHCY, AHSG, AK2, AKAP17A, AKAP9, AKR1B1, ALAS1, ALDH1L1, ALDH7A1, ALDH8A1, ALDH9A1, ALDOB, ALG6, ALYREF, ANGPTL6, ANTXR2, APBB2, APOA4, APOLD1, APP, ARF4, ARF5, ARHGEF15, ARHGEF28, ARPC2, ARRDC2, ASAP3, ATF4, ATF7IP, ATG4C, ATP2A2, ATP5MC3, ATP6AP1, ATP6AP2, ATP6V1E1, BAG2, BAMBI, BAZ1B, BPTF, BRD2, BRDT, BTD, BTF3, C1S, C4BPA, C6orf58, C8A, CA5A, CAMSAP3, CAPN1, CAPRIN1, CBR4, CCDC6, CCDC86, CCNI, CCNL1, CCT2, CCT5, CCT6B, CCT7, CCT8, CCZ1B, CD209, CD2AP, CDK4, CDS1, CHCHD10, CHCHD3, CHD4, CHKA, CHMP5, CHURC1-FNTB, CIAPIN1, CIART, CIC, CIRBP, CKB, CLCN7, CLPTM1, CLTCL1, CNOT4, CNOT6L, COL5A1, COMT, COPB1, COPG2, COPS4, COX6A1, COX6B2, CPT1A, CPVL, CREB3L2, CREB3L3, CREG1, CREM, CRLF1, CRTC3, CSDC2, CSNK1A1L, CTH, CTSA, CTSH, CTSV, CUL4B, CYB5B, DARS1, DCTN1, DDOST, DDT, DDX21, DDX5, DECR1, DEDD2, DERL3, DESI1, DGCR8, DHX16, DLD, DNPEP, DOCK4, DOCK7, DOHH, DSG3, DUS3L, DYRK3, EAF2, EBAG9, ECH1, ECPAS, EEF1B2, EEF1D, EEF1G, EIF2A, EIF2S1, EIF2S3, EIF3A, EIF3CL, EIF3D, EIF3E, EIF3F, EIF3G, EIF3H, EIF3I, EIF3K, EIF3L, EIF3M, EIF4E3, EIF4G2, EIF5A, ELAVL1, ELF3, ELOVL2, ELP1, EMC8, ENTPD8, EPAS1, ESD, ESR2, EXOSC1, FABP1, FAH, FAHD1, FAM120A, FAM20B, FAM91A1, FARSB, FAXDC2, FBP1, FBXW11, FBXW4, FCGRT, FCSK, FDXR, FETUB, FGFR4, FKBP3, FN1, FNBP1L, FNBP4, FNDC3B, FOXK1, FOXO3, FSTL1, FTMT, FUBP3, FURIN, FUT9, FXYD1, G3BP1, GABARAP, GADD45B, GADD45G, GALC, GALNT1, GAMT, GANAB, GATD3, GCGR, GCN1, GDPD1, GIGYF1, GLCE, GLI2, GLOD5, GLRX, GLYCTK, GMDS, GNAI2, GNMT, GOT2, GPX4, GSPT2, GSTA3, GSTM1, GSTT2, GTPBP4, GYG1, H3-3B, HAO1, HEATR1, HEBP2, HEXIM1, HHLA2, HJV, HLCS, HNRNPA0, HNRNPAB, HNRNPU, HSF2, HSP90AB1, HSPA4, HSPA5, HYOU1, IARS1, ID2, IDH2, IDH3G, IGFALS, IGFBP2, IMMT, IQGAP2, ITLN1, ITPKC, ITPR1, KANSL1, KANSL3, KDSR, KIAA0232, KMT2B, KNG1, KPNA1, KPNB1, KRT33B, KRT76, KTN1, LETM2, LIMD1, LMO7, LONP1, LSP1, MACO1, MAML1, MANF, MAPKAPK2, MARCKSL1, MASP1, MAU2, MBNL3, MBTD1, MCRIP2, MDH1, MDH2, MEAK7, MGST3, MINDY1, MKRN1, MOV10, MPC1, MPC2, MPDU1, MRPL33, MRPL36, MTCH2, MTFR1, MTHFD1, MTMR14, MTSS2, MVP, MYBBP1A, NACA, NAP1L4, NCBP3, NCEH1, NDUFC2, NDUFS8, NEDD4L, NFE2L1, NFX1, NIPSNAP3A, NKTR, NLRP6, NME1, NMI, NOP53, NSA2, NSDHL, NT5DC4, NUCB2, NUFIP2, NUP210, NUPR1, OAZ1, OLA1, P4HB, PA2G4, PABPC3, PAICS, PALLD, PARD3, PCBD1, PCF11, PCSK5, PDIA6, PEX16, PFAS, PFDN5, PGRMC1, PHKG1, PIK3R2, PINX1, PKLR, PLA2G3, PLEC, PLP1, PLXNA4, PNO1, PON1, PPARD, PPARGC1B, PPID, PPIP5K1, PPM1G, PPP1CA, PPP1R1B, PPP1R3C, PPP2R5C, PPP4R2, PPTC7, PRCC, PRKAG2, PROC, PROS1, PROX1, PRPF40A, PSMA3, PSMB1, PSMC1, PSMC2, PSMC6, PSMD11, PSMD8, PSME4, PTBP1, PTP4A3, PXN, PZP, QPCTL, QSOX1, R3HCC1L, RAB11A, RAB1B, RAB2A, RAB40C, RAC1, RACK1, RAP1A, RAPGEF2, RBM28, RBM4, RBP2, RBP4, REEP6, RELN, RER1, RHOA, RNASEK, ROMO1, RPL10, RPL10A, RPL11, RPL12, RPL14, RPL15, RPL17-C18orf32, RPL18A, RPL19, RPL21, RPL22, RPL22L1, RPL23, RPL28, RPL29, RPL3, RPL30, RPL31, RPL32, RPL34, RPL35, RPL36, RPL36A, RPL39L, RPL4, RPL41, RPL5, RPL6, RPL7, RPL7A, RPL8, RPL9, RPLP0, RPS11, RPS12, RPS13, RPS14, RPS15A, RPS16, RPS17, RPS18, RPS2, RPS23, RPS24, RPS27A, RPS28, RPS3, RPS3A, RPS4Y2, RPS5, RPS6, RPS9, RPSA, RREB1, RSL1D1, RSL24D1, RXRB, SAR1B, SARDH, SCAF8, SCCPDH, SCP2, SCP2D1, SCPEP1, SEC14L3, SEC61G, SENP2, SERBP1, SERPINB9, SF1, SFN, SFXN2, SGK1, SGPP1, SH3GL3, SHOC2, SIAE, SLC16A12, SLC16A13, SLC20A1, SLC25A11, SLC25A3, SLC26A5, SLC27A2, SLC30A1, SLC35F6, SLC38A3, SLC38A4, SLC41A1, SLC67A1, SMIM30, SND1, SNX3, SOD3, SPINK2, SPSB3, SRP9, SSB, ST20-MTHFS, STAU1, STK35, STRN3, SUCLA2, SYNCRIP, TAB1, TAF6, TBC1D8B, TBXAS1, TCEA3, TCP1, TDO2, TEX2, TF, TGFBR2, THNSL2, THOC2, THRAP3, TIMM17A, TM6SF2, TMEM205, TMEM248, TMSB10, TNRC6A, TNRC6C, TOMM5, TOMM70, TPP1, TPT1, TRAK2, TRAPPC10, TRIM29, TSC1, TTC14, TTC31, TWF1, TXNDC5, UBA2, UBA52, UBAP1, UBAP2L, UBE2A, UCK2, UFL1, UGDH, UROC1, USP33, USP36, VCP, VDAC2, VDAC3, VIRMA, VPS4B, WDR3, WDR44, WDR46, WTAP, YBX1, YIPF2, YPEL3, YTHDC1, ZC3H7B, ZCCHC9, ZFP36L1, ZFR, ZHX2, ZMAT4, ZNF395, ZNF410, ZNF451

Column: jci-130-132139-s080.xlsx-Table_S13-Unnamed_33
Caption: Supplemental Tables 1-16
Genes (36): ARPC1A, ATP6V1E2, CA5B, CASTOR2, CCNI2, CCT6A, CCZ1, CLTC, COX6A2, CSNK1A1, CTSD, CTSL, DDTL, DDX50, DNAJB11, EIF3C, FNTB, GSPT1, HIGD1A, HNRNPL, HSD17B4, ITLN2, LTF, MKRN3, MTHFS, NACA2, NDUFC2-KCTD14, NIPSNAP3B, RBM3, RPL10L, RPL17, RPL39, SIK1, SLC27A5, SLC43A3, YWHAQ

Column: jci-130-132139-s080.xlsx-Table_S16-Unnamed_32
Caption: Supplemental Tables 1-16
Genes (1083): AAMP, ABCA5, ABCC1, ABCC5, ABCF2, ABHD3, ABHD6, ABO, ABT1, ACACB, ACIN1, ACO2, ACTR8, ADAT2, ADGRE3, ADGRE5, ADGRL2, ADH1A, ADHFE1, ADIPOR2, ADISSP, ADNP, ADNP2, ADPRM, AEN, AFAP1L1, AFG2A, AFG2B, AFTPH, AGL, AGO2, AGTR2, AGXT, AHCY, AHCYL1, AKAP9, AKIRIN1, ALDH8A1, ALKBH3, ALS2, AMOTL2, AMPD2, AMT, AMY2B, ANAPC5, ANGPT2, ANGPTL3, ANGPTL4, ANGPTL6, ANKLE2, ANKRD10, ANKRD52, ANKZF1, ANP32A, AOX1, AP2B1, APLNR, APOA4, APOB, APOLD1, APOO, APPBP2, ARF5, ARF6, ARG2, ARGLU1, ARHGAP21, ARHGAP25, ARHGAP42, ARHGEF15, ARID1B, ARPC3, ARPC5, ARPIN, ARRB2, ARRDC3, ART4, ASAH1, ASAP3, ASB13, ASTL, ATAD3C, ATF4, ATF5, ATF7IP, ATMIN, ATOSA, ATP2A2, ATP2B4, ATP5IF1, ATP5MC3, ATP5MG, ATP5PF, ATP6AP1, ATP6AP2, ATP6V0C, ATP6V1E1, ATP8A2, ATXN3L, AVPR2, B3GAT3, B3GNT2, BAZ2B, BBOX1, BCL6, BCO1, BDH1, BHLHE40, BHLHE41, BLOC1S6, BMS1, BORCS5, BRD2, BRMS1L, BTBD9, BTF3, BTG3, BZW1, C12orf43, C17orf75, C1QBP, C2orf69, C3, C6orf136, C7, C8orf44-SGK3, C9, CA1, CADPS2, CALCOCO1, CALR, CAMK2D, CAP1, CAPNS1, CAPRIN1, CARS2, CASD1, CASP3, CBX4, CBX5, CCDC117, CCDC85C, CCN5, CCNDBP1, CCPG1, CCT7, CCT8, CD2AP, CD68, CD82, CD93, CDC37, CDC42BPA, CDC42EP1, CDC42EP4, CDC42SE1, CDK4, CEACAM3, CEL, CELA1, CELA2A, CELF3, CENPP, CEP57, CEP83, CERS3, CES1, CFAP157, CFHR1, CFI, CHD1, CHFR, CHKA, CHMP2B, CHMP4B, CHMP5, CHP2, CIC, CIPC, CITED4, CKAP5, CLCC1, CLDN1, CLIC1, CLIC4, CLN3, CLUH, CMBL, CMPK2, CNOT1, CNOT6, CNOT7, COMT, COPB1, COPE, COPS4, COX10, COX19, COX4I2, COX6B2, CPA1, CPA4, CPD, CPOX, CPVL, CPXM1, CRACDL, CREB3L2, CREB3L3, CRP, CRTC3, CRY1, CSAD, CSRP2, CSTA, CTDSP2, CTH, CTR9, CTRB1, CTRL, CTSA, CTSC, CTSH, CTTN, CWC22, CWF19L1, CXCR4, CYB5R3, CYBA, CYP2W1, CYP3A4, CYP46A1, CYP4V2, CYP8B1, DCAF12, DCBLD1, DCTN1, DDB2, DDOST, DDT, DDX10, DDX21, DDX24, DDX31, DDX39B, DDX47, DDX54, DDX55, DELE1, DENND2D, DENND3, DGAT2, DHCR24, DHCR7, DHDH, DHFR, DHRS13, DHX15, DHX16, DHX30, DHX37, DLC1, DNAJA3, DNAJA4, DNAJC19, DNAJC9, DNASE1L1, DNMBP, DOCK4, DOCK7, DOK1, DPAGT1, DPH1, DPH6, DPP3, DPY19L2, DSC2, DSP, DST, DUS3L, DUSP1, DUSP6, DYRK1B, DYRK3, EAF2, ECE1, EDF1, EFHD2, EFNA1, EGLN3, EIF1, EIF3D, EIF3E, EIF3G, EIF3H, EIF3I, EIF3L, EIF3M, EIF4E2, EIF4G2, EIPR1, ELMO1, ELOVL5, ELP1, ELP2, EML3, ENDOU, ENOSF1, ENPEP, ENPP1, ENTPD8, EPAS1, EPC2, EPHA4, EPN1, ERBB3, ERG, ERG28, ERGIC3, ERLIN1, ERN1, ERP44, ESR1, ESR2, ETHE1, ETS2, EXOC2, EXOC3L2, EXOSC3, EXT1, F2RL1, F9, FAAH2, FABP12, FABP3, FABP7, FAHD1, FAM133A, FAM135A, FAM234A, FAM43A, FAM91A1, FBLIM1, FBXO2, FBXO30, FBXO33, FBXW11, FDFT1, FDX1, FGFR4, FGGY, FHOD3, FIP1L1, FKBP5, FMNL1, FNBP1L, FNBP4, FOXA1, FOXJ2, FOXK1, FOXK2, FOXO3, FOXP1, FOXRED2, FREM2, FTMT, FTSJ3, FUBP3, FUCA2, FUT8, FXYD1, FZD5, FZD8, GABARAP, GALC, GALK1, GALNS, GALNT10, GAS6, GATAD2B, GCGR, GJA1, GLB1L, GLI2, GLI3, GLMN, GLS2, GLUL, GMDS, GMPPA, GNAI1, GNAI2, GNAS, GNG2, GNL2, GNMT, GNPTAB, GOLM2, GOLT1A, GP1BB, GPAT3, GPATCH1, GPR137C, GPT, GPX2, GPX4, GPX6, GSPT2, GSR, GSTM1, GSTT2, GTF2H5, GTPBP10, GTPBP4, GUCY2C, GUF1, GYG1, H1-0, H1-10, H1-5, H3-3B, HACD1, HAGH, HBEGF, HCCS, HDAC7, HEATR1, HEATR3, HECA, HEG1, HELZ2, HEMK1, HERC6, HEXB, HEXIM1, HHEX, HIC2, HIF3A, HJV, HLA-DMA, HLA-DRB1, HLX, HMBS, HMCES, HMGA2, HNRNPAB, HNRNPR, HOOK2, HP1BP3, HSD11B1L, HSD11B2, HSP90AB1, HSPA5, HSPD1, HYOU1, IARS1, ID2, ID3, IDH2, IDI1, IFI30, IFI6, IFIT1, IFITM10, IFT172, IGF2, IGFBP5, ILF3, IMMT, IMPA1, INHBE, INO80E, INPP4A, INPP5A, INPP5B, IP6K2, IPMK, IRF2BP2, IRF8, IRF9, ISOC2, ITFG1, ITGB1, ITGB1BP1, ITIH4, ITPKC, ITPR1, ITPRID2, JUND, KATNBL1, KCTD12, KCTD7, KDM3B, KDM4A, KDM5B, KDM6B, KEL, KIN, KL, KLF13, KLF9, KLHL24, KLHL25, KMT2B, KPNA1, KPNB1, KRT18, KRT33B, KTI12, KYAT1, LANCL1, LARP4, LAS1L, LCLAT1, LCNL1, LDLR, LETM2, LFNG, LGALS3BP, LHX8, LIFR, LIMK2, LIPG, LITAF, LLGL1, LMBR1L, LONP1, LPIN1, LRP5, LRRC1, LRRC15, LRRC58, LRRC59, LSM7, MAF1, MALRD1, MAML1, MAN1A1, MANBA, MANSC1, MAP2K1, MAP2K4, MAP2K6, MAP3K1, MAP3K5, MAP4K3, MAP4K4, MAPK12, MARCKSL1, MARK2, MASP1, MAU2, MBIP, MBNL3, MBTD1, MCL1, MCOLN1, MCTS1, MDC1, MDH1, MDM4, ME1, MED12, MED13, MED25, MEGF10, METRNL, METTL26, MFHAS1, MFSD8, MGAT1, MGRN1, MIGA1, MIMS1, MIPEP, MKNK2, MKRN1, MKX, MLH3, MLLT1, MLLT10, MMP14, MOB2, MOB3A, MOV10, MRPL2, MRPL3, MRPL39, MRPL41, MRPS22, MRPS23, MRPS9, MSH2, MSTO1, MT-CYB, MTERF1, MTHFD1, MTMR10, MTMR14, MTMR7, MTPAP, MTR, MXD4, MXI1, MYADM, MYC, MYH9, MYO5B, MYZAP, NAA25, NAA38, NAGA, NAP1L1, NAP1L4, NCEH1, NCOA1, NCOA4, NDFIP1, NDUFC2, NDUFS8, NEDD4L, NEMF, NFXL1, NGEF, NIF3L1, NIPAL4, NIPSNAP1, NKRF, NMD3, NMRK2, NOCT, NOL10, NOP14, NOP53, NPC2, NPEPPS, NPRL2, NR1D2, NR2F1, NR2F2, NR3C2, NRDE2, NRIP1, NSA2, NSDHL, NSFL1C, NT5DC2, NT5DC4, NUCB2, NUCKS1, NUP160, NUP98, NUTF2, NVL, NXF1, NXT1, OAF, OAZ1, OGT, OSGIN1, OVCA2, OXA1L, OXSM, PA2G4, PACS2, PADI2, PAFAH1B1, PAICS, PALLD, PAM, PAM16, PAN3, PARP14, PARP3, PATZ1, PBLD, PBRM1, PBX2, PCBP4, PCCA, PCF11, PCGF5, PCNX3, PCOLCE2, PCSK5, PDCD6, PDE4C, PDIA2, PDIA4, PDIK1L, PEPD, PFAS, PGAM2, PGRMC1, PHF19, PHF8, PI4K2B, PIGB, PIGG, PIGH, PIGM, PIK3C2A, PINX1, PIP4P1, PITPNM3, PKD2, PKP2, PLA2G4C, PLAAT4, PLB1, PLCD1, PLCG2, PLEKHG5, PLGRKT, PLSCR3, PLXNB2, PMM1, PNKP, PNO1, PNPLA7, POGLUT2, POLDIP3, POLH, POLI, POLR1A, POLR1B, POLR3E, PON1, POSTN, PPARA, PPARD, PPARGC1B, PPCS, PPDPF, PPIP5K1, PPM1D, PPP1CC, PPP1R10, PPP1R12C, PPP1R13B, PPP1R26, PPP4C, PPP4R3B, PPRC1, PPT1, PPTC7, PRCC, PRDX6, PRKDC, PRMT2IP, PROC, PRSS16, PRSS2, PRXL2C, PSMF1, PTBP1, PTK2, PTPDC1, PTPN13, PTPRJ, PUF60, PYGB, PZP, QPCT, QSOX1, RAB11A, RAB11FIP1, RAB1B, RAB2A, RAB30, RAB31, RAB9A, RAC2, RAD54L2, RANBP3, RAP2B, RAPH1, RARA, RASGEF1B, RASSF3, RBBP6, RBM12, RBM14, RBM25, RBM4, RBP2, RBP4, RDH12, RDH14, RECQL, REEP3, RERE, REST, RFNG, RFT1, RFX7, RHBDD1, RHOA, RHOBTB2, RHOC, RICTOR, RIOX2, RND1, RNF14, RNF216, RNF24, RNF34, ROMO1, RPL10A, RPL3, RPS16, RPS2, RPS27L, RPS5, RPS9, RRAS2, RREB1, RRM1, RRP1, RRP12, RSAD2, RSL1D1, RSL24D1, RTN1, RUFY1, RUMY4, SAAL1, SALL1, SAMM50, SARDH, SCAF11, SCCPDH, SCML2, SCP2, SCPEP1, SCRN3, SDF2, SDR42E1, SEC14L1, SEC22A, SELENOS, SELENOW, SEMA4B, SERAC1, SERBP1, SERPINA7, SERPINB9, SERTAD2, SFN, SFPQ, SGK1, SGK2, SGPP1, SH2D3C, SH2D5, SH3BGRL, SH3BGRL2, SH3BP2, SH3BP5L, SH3GL3, SHQ1, SIAE, SINHCAF, SIRT2, SLC13A5, SLC16A4, SLC16A6, SLC20A1, SLC22A23, SLC25A11, SLC25A19, SLC25A26, SLC25A3, SLC25A36, SLC25A38, SLC25A43, SLC25A44, SLC26A2, SLC27A2, SLC29A4, SLC2A4RG, SLC31A1, SLC35G1, SLC38A2, SLC38A3, SLC38A4, SLC38A9, SLC39A10, SLC40A1, SLC44A5, SLC47A2, SLC4A1, SLC4A1AP, SLC5A6, SLC67A1, SLC7A3, SLCO5A1, SLF2, SLX9, SMARCA1, SMCO4, SMDT1, SMG7, SMUG1, SNAI1, SNRNP25, SNRNP70, SNRPD3, SNX18, SNX3, SNX7, SNX9, SOAT2, SOCS5, SORBS2, SORBS3, SOST, SOWAHD, SPATA13, SPCS3, SPECC1L, SPINK4, SPOCK3, SPOPL, SPRYD4, SPSB3, SPTB, SPTLC2, SRRT, SRSF11, SRSF5, SSB, ST14, STAMBP, STAT1, STK11, STK35, STRN4, STS, STX2, STX7, STXBP3, STXBP6, SUCLG1, SULT1C3, SUPT6H, SYCN, SYPL2, SYVN1, TAB1, TAF1B, TAF4, TAF6, TAGAP, TAMALIN, TAPBP, TASOR2, TBCB, TBK1, TCF3, TCF7L1, TDO2, TEC, TENM2, TENM3, TENT2, TENT5B, TERB1, TEX261, TFAP4, TFB2M, TFCP2, TFRC, TGFBR2, THADA, THNSL2, THRA, THRAP3, TIGAR, TIMM17A, TINAGL1, TIPARP, TIPE1, TJP2, TKFC, TMC8, TMEM102, TMEM150B, TMEM161B, TMEM196, TMEM9, TMOD4, TMSB10, TNFRSF10D, TNFRSF11B, TNPO2, TNRC6A, TOMM20, TPGS2, TPMT, TPP1, TPRG1, TRA2A, TRAF2, TRAF4, TRAPPC9, TRDMT1, TRIB3, TRIM29, TRIP6, TRIQK, TRPV1, TSC1, TSG101, TSPAN9, TSR1, TTC14, TTC17, TTC31, TTF1, TTPAL, TULP1, TVP23C-CDRT4, TWF1, TXNDC5, U2SURP, UBA2, UBC, UBE2B, UBR2, UCP2, UFD1, UGT1A8, UGT8, UHRF1, ULK1, ULK2, UMPS, UPF1, UQCRC2, URB1, URB2, USF3, USP19, USP33, USP40, UTP18, UTP4, VDAC2, VGLL4, VIPR2, VIRMA, VKORC1, VPS29, VPS4B, WASF3, WDFY2, WDR36, WDR43, WDR44, WDR45, WDR6, WDR75, WDR77, WIPF2, WIZ, WNK4, XAF1, XPNPEP1, XPOT, YES1, YPEL3, YTHDC1, YWHAH, ZBTB20, ZCCHC7, ZFP36L1, ZNF318, ZNF384, ZNF687, ZNF696, ZNFX1, ZNHIT6

Column: jci-130-132139-s080.xlsx-Table_S16-Unnamed_33
Caption: Supplemental Tables 1-16
Genes (57): ALG9, ANP32D, APCS, AQP1, ARPIN-AP3S2, ASL, ATP5MGL, ATP6V1E2, ATXN3, CAPNS2, CASTOR2, CLN8, CPA2, CRAMP1, CSTB, CTRB2, CTSD, DDTL, DDX50, DHFR2, DPY19L1, FAM133B, GBGT1, GCOM1, GSPT1, HERC5, HIGD1A, HNRNPL, IDI2, IL10RB, INHBC, LCN15, LYRM9, MKRN3, NDUFC2-KCTD14, NID1, NOL12, NXT2, PARP15, PBXIP1, PLAAT5, PPP4R3C, PRPF18, PSMA2, PTGR2, PTOV1, RAP1B, RDH11, RRP1B, SELENOV, SGK3, SLC27A5, SLC43A3, SLC47A1, TMBIM4, TNFRSF6B, YWHAQ
